Paper: PMC10029192 (part 1 of 2)
Source: Rummagene, which extracts columns of genes from supplementary tables. Genes are given as human symbols even where the study used another organism, and not in the table's order.

Column: 13148_2023_1432_MOESM19_ESM.xlsx-Detail_information_DMR_for_25_i-Unnamed_11; 13148_2023_1432_MOESM19_ESM.xlsx-Detail_information_DMR_for_25_i-Unnamed_12
Caption: (Fig. 4A, B and Additional files 5, 6, 7: Figure S5-S7; see Additional file **19**)  Additional file 19. Table S7. Genomic annotation information for DMRs whose nearby genes belong to AMA-related DEGs (n=25)
Genes (24): NUMBL NOTCH1 CAPRIN1 BIN1 MYO15B NMUR1 TMEM184A SCT TEKTIP1 CDK11A FAR2 SNX6 KBTBD8 PDS5A TMPRSS9 COL5A1 PLBD1 GLI2 AK5 RFC3 LFNG PLCH2 SCFD1 GNE

Column: 13148_2023_1432_MOESM17_ESM.xlsx-Sheet1-Supplementary_Table_S5_The_list_of_AMA_related_DEGs
Caption: n = 326 (Fig. 3B and Additional file 4: Figure S4D; see Additional file **17**)  Additional file 17. Table S5. List of AMA-related DEGs. DEGs: gene with adjusted P value < 0.05, and |log2 fold change| ≥ 0.585
Genes (1167): DDX21 TMC8 CYP51A1 ARMC1 AGER MYH11 ZNF446 SGCA L3MBTL1 EPOR DPEP1 MAFA PI4K2B RYR1 ELMOD2 CEP164 NUSAP1 COPB1 RHBDF2 PEX13 SHFL P2RX6 AMPD2 ZNF296 KANK3 KCNJ12 ZMIZ2 RRM2 NUP54 CALML6 MMP23B ABHD5 CACNA1A CPLX1 GPSM1 INSYN1 PHYKPL LYSMD3 ITIH4 GBE1 INPP5E MNMIP1 SLC18A3 NLGN2 BCLAF1 MPP3 JAK3 CUEDC1 SNX14 CPSF2 TRIM50 LRP3 TSNARE1 LRCH4 MPP7 DARS1 PAQR3 CCDC138 POU2F2 RDX EIF3J CTNNAL1 ZFP36 G3BP2 SYNGAP1 ARFGAP1 CTIF TENT4B MYRF KRR1 NEURL4 ARHGAP30 ARHGAP4 LRRC75B DBP YJEFN3 CDC42EP2 NUDT7 EBF4 AMT MYH7B KCNH2 EXOC3L4 CLCN7 LMF1 FBXO27 MAPK12 CHUK PLEKHO2 C2orf81 ITGAV KLF4 ARHGEF15 WDR86 CSDE1 ARMC8 TNFRSF4 KCNIP2 BRSK1 CCDC8 FASTK GLIS2 ATP2A1 B4GALNT4 NPIPB11 AGAP3 CACNA1G RP2 CCDC102A TMEM209 DHDH NOL3 EGR1 CCNA2 COPS2 LIME1 PLEKHG2 CLIP3 CCDC47 POMT1 SPSB2 C20orf204 ZGPAT TSPYL2 TMEM184A MEIS3 HSPA13 NPDC1 TWF1 CHRDL2 FN3K PTER HOXC4 SOX18 TEPSIN CPNE3 SUCLA2 MSX1 UCHL5 ACBD4 NOL11 E4F1 LARP6 PODNL1 CCNYL1 CYSRT1 SYPL2 TCIRG1 APOE ORC5 PICK1 DTX3 TOMM70 XPOT PIK3C2A ROBO3 LTC4S HHIPL1 SCFD1 TMEM119 NEIL1 GPR153 PPP1R16A PRTG VAMP1 PRR22 PLPBP SEMA5B FBXL8 PBXIP1 BAHCC1 CCNC CCDC117 UBA7 VMA21 LMOD1 PABPC1L ZNF358 NHERF2 MIB2 DCDC2B CHPF2 ALG10B COL8A2 STAG2 ADARB1 MRC2 SRPK1 IFITM10 PDE4A ANKRD9 AZIN1 SNAPC4 PLAA MAMDC4 HIVEP3 GATA4 ESCO1 PPP2R3A SFI1 STK26 AGFG1 RARA GAS6 RBM7 TSPAN12 CHORDC1 RSRC1 TREX1 SNX7 PIWIL3 BEGAIN APBB1 BRDT NOTCH3 NME4 PARP6 HBS1L KCTD15 SPSB3 TARS1 DNAJA2 VASH1 SHANK1 DAPK3 NDOR1 CRIP1 RRM1 ZNHIT6 CLEC12A ARHGDIG MRS2 TXNDC9 DOK3 TMX1 TCEAL3 ASPG SCT SKOR1 ZNF273 SLC23A3 SLC30A6 PPP1R9B TRHDE RTN4RL1 CREB3L1 ARHGAP33 DEFB1 LLGL2 ABCB10 RGS11 SLC22A17 MAPK8IP3 CDK5RAP3 STIL GABBR1 SYPL1 BOK ZDHHC11 ARHGEF19 ACAP1 EHBP1L1 CLASRP CLEC18B CENPT COPS3 GSTM2 TPPP SPPL2B CCR10 PRELID3A TRMT10A MMP24 PALM GAL3ST1 PTP4A3 LRRC27 SV2A MYO15A ZC3H15 BRSK2 TOR4A ADAMTS10 TAMALIN EML3 TNNT1 GADD45B HSPA6 U2AF1L4 ZNF467 SAMD14 HMMR GMFB SAFB2 ADAMTS2 SNED1 CPZ APLN TNNT2 SLC1A2 SPTLC1 CSF1 EMP3 SPTSSA PNKP GNG12 SRPK3 PGGHG UBE2J1 OCA2 TRAM1 PPFIA4 AOPEP SCART1 OAF MPZL3 NMI LENG8 CROCC GTF2IRD1 NOVA2 TNXB PCSK4 IL17RE LOXL4 MICB REC8 MMP17 HLA-A SLC9A5 C1orf226 ADGRB1 CAND2 NEDD1 YPEL3 WAS JPH2 POFUT2 GPR132 TMED5 CRACR2B CCDC154 CFAP410 TMEM87A UCN CDH4 NSMF COL9A2 FAM219B VTA1 PCTP RGS19 CAPN12 DNAJB2 KCNAB2 CPXM1 MAP3K12 ANAPC2 ZBTB47 RASAL3 SOD3 PACS2 AK1 DMKN SGSH AMDHD2 DPM1 HSD11B1L DCHS1 EHD2 HSP90AA1 CNOT7 RARG DNAJB4 DBH CDH24 GRIN3B COL1A1 SNX6 LCAT ZNF865 TAF1B COL18A1 PLEKHA4 UBAP1L UBXN11 TOM1L2 MDK GLI4 HLA-C NACC2 VAMP7 DIRAS1 B3GNT5 HDAC7 TSC2 PTPRCAP PRIM2 GNG4 KANK2 SIPA1 PAQR6 SEC23B ABCG2 CTF1 ANGPTL2 STRADB TRIM47 NTS TBKBP1 METAP2 ASIC3 SCX TWIST2 CYTH2 KCP HSPA12B PTPRS ABCA2 TMEM44 OLA1 SERPINI1 LIMS2 NICN1 NUP58 ZNF207 FERMT3 GPT ELF5 PCBP4 ENO3 ZNF579 MACROD1 LTBP4 ULK3 GPSM3 APELA LRP1 JUN GAS7 TMEM63C ISLR HLA-B ELMO3 PLS1 TBX2 DYRK1B CUL2 CEP131 MCOLN1 AQP3 RALGDS ADAMTSL5 TAF9B LZTS2 UGP2 RCN3 NYNRIN DUSP7 SELENOO GPR162 DLG4 PLCH2 SNCG TNK2 LYL1 QTRT1 UAP1L1 CNTNAP1 GDF6 HAGHL HEXD RFC3 SIX5 TBXA2R AHCTF1 MELTF TTLL3 TCF21 RASD1 SLC39A4 CSE1L FKBP10 SCN1B SCARF2 PTH1R ZNF628 EFEMP2 LMBR1 SPACA6 CRAT AKAP8L ITPKB TFAP2E GOLGA8B SLC12A7 IARS1 AGPAT2 HDAC10 CAMK2A NISCH BDH1 HAAO PROK1 SCYL2 APBB3 MAN2C1 AMN PCED1A GIPR APOD SKP1 MED20 DNAJA1 IFFO1 DEK HOXC6 SLC39A13 MUC1 COL1A2 OSBPL7 ABTB1 BAIAP2L2 IL11 ARHGEF4 IMPDH1 MICALL2 OXER1 COL9A3 TXNDC16 SMARCA5 PLEKHG4 PHF6 OPA1 MRPL19 SRP72 MAPK15 CARD9 FBLN2 CDK10 TGFB1I1 TAF6L AK5 AGRN FGF22 NACAD PCGF2 TSHZ3 MAST3 DAGLA CORO7 HSPA8 CHST1 SFTPD DNHD1 ARID5A HAP1 LAMB2 TMTC4 PRR14 ADM2 C11orf96 FTCD ZNF580 FDFT1 PLPPR2 LTBP2 NRROS RAPGEFL1 SGPP1 MSH2 IZUMO4 CCDC184 MYOD1 TDG HOMER1 SLC38A9 ETFRF1 PODN SEZ6L2 CHRD ZNF516 JUNB BRCA2 FCSK TMCC2 GDNF ATG4B TUBG2 PRRT2 LRRN2 ADAMTS14 SLC30A9 ZNF276 NDNF SWAP70 PLXNA3 CCT2 TMEM259 DLGAP5 MRGPRF LFNG CSAD LZTR1 TAF4B TFAM PNPLA7 WDR43 RARS1 HK3 ALS2CL NPIPA1 WBP1 FGD3 NOC3L RNF138 ERAP2 PRR29 CRTC1 FAM193B ADAMTS15 CLCN3 PSTPIP1 PLXNB2 PPP1CC RNF224 SNRNP70 CMTM6 A1BG HSPB2 TOGARAM2 NRN1L ZBTB48 YES1 CLIC4 ZBTB33 NFATC4 ALG6 IDUA TMEM132C TRAPPC13 WFIKKN1 DLD ATP6V1A HTR1B DNAH17 EGR2 GRIP2 PSMD12 SUCLG2 MZF1 THUMPD1 PDGFA SPDL1 FXYD1 MEGF6 HSPA9 CYBA TIFA GPSM2 CACTIN ICAM5 SPSB1 NOTCH1 SLC43A1 ANGPTL6 NTNG2 KIRREL2 D2HGDH CREB1 RAD21 XYLT2 SGSM2 RRAD ADGRB2 C2CD4B VILL FBXO17 CITED4 DUSP23 ADGRA2 ACTR3 KNDC1 KCNIP3 MTFR1 TSPOAP1 CFAP97 PLBD1 FLT3LG VPS26A PANX2 STAB1 SYNGR1 IFT74 CWF19L2 PIBF1 WHR1 SNX32 PAPOLA GIPC1 MYO15B FCGR2C SPEG PDS5A KCTD17 CD7 PTGDS DHFR SCARF1 PARP10 TRADD CCDC9 SSPN ANO9 TSPAN4 TMPRSS9 CDIP1 WDR83 ADGRL1 MPZL2 TMEM190 AEBP1 RECQL5 DENND1B SMOX TMEM175 COPS4 SOX12 NXT2 DACT3 CNTFR C2orf69 NBEAL2 GPR173 CD248 PLTP KIF20B ABCE1 IRX3 MAPK6 MYCBPAP MUSTN1 CEMP1 KCNH3 TMUB2 LTBP3 PROCA1 RRAS SOCS3 DBNDD2 MAL2 CDC42EP5 FHL3 VTN TMEM38B TPM2 STX1A THOC7 MATCAP1 STX10 CHMP4C PLA2G6 CBX6 AQP1 HCST SLC39A10 PHLDB1 IGFLR1 PCOLCE PDCD10 CAPN3 SGO2 AP5Z1 NMUR1 AGAP6 NUP35 RETN RPF1 THBS3 SLC27A1 CAPS ELN CNIH1 CALY DUSP15 PTGIS PRRX2 LCNL1 FAM229A HAND2 GPR160 IL11RA MAGT1 RPAP2 C16orf86 LOXL1 CSDC2 CLASP2 CYP4F12 CDK11A PDK1 FCHSD1 AJM1 NAA15 SLC29A4 ANKRD13B PTGES3 PRICKLE4 RAB3IL1 RHBDL1 B3GNT9 SPPL2A ADM5 YJU2B BCL3 CCDC78 MLXIP GAST COMP SH2B1 NXNL2 DNAAF3 NMD3 CERCAM C1GALT1C1 MYL9 KCTD13 CACNA2D4 TBC1D10C MST1 ADAP1 LBX2 BAIAP3 ERI1 CARNS1 AHDC1 CACNB3 MYO1F PKP1 SLC1A7 HSF4 EXD3 AKR7A3 SLC9A3 SEMA6B ENGASE CILK1 PRRG3 DNASE1L2 MAGEA4 TSC22D4 MLC1 FBXO41 SYCE1 CCDC28B NINJ1 TEKTIP1 P3H3 SQLE ECHDC2 HIBADH TCEA2 PAMR1 ARFRP1 CAPRIN1 PRPF40A ZDHHC20 RAI1 PHF19 HOXC5 KIRREL1 HADHB HSPA4 MIOS USP2 MC1R HSPB6 TRPM7 LYPLA1 DIS3 COL6A2 SCRN2 PRSS36 C14orf180 ARG2 LTB4R GRIN2C NAT1 PLD3 CCS FBLN5 CLCF1 RIPOR1 ACAP3 RGS12 LYNX1 SEC31B CDC5L NKD2 SHOC2 CELF3 ORAI2 GCK RARRES2 PER1 FAM171A2 AP1G2 PLXNA4 PNMA8B FCGRT NUMA1 JAG2 RHPN1 NUMBL MXD4 USP14 TRANK1 ARL15 COL5A3 AGAP2 EIF2S1 FOSB NPW ATG16L2 IDE ITCH RBL1 RIN1 AMH FLNC SMO TOP2B DBN1 HPS1 PDLIM7 SLC16A12 TMEM154 FMNL1 COL5A1 DNM1 NAE1 SORBS3 CNTNAP2 GLI2 KLF2 USP16 OSR1 NPFF ANKRD13D COL16A1 SECTM1 DHX9 STT3B LGR4 RBBP8 CLIP2 SCAMP5 LGALS9 TNPO1 SPTBN5 DHX29 NFASC COL11A2 MAPK7 DHX36 GNE LTK DEF6 ADAMTSL2 GSPT1 CCNL2 GIGYF1 DRAP1 THUMPD3 ADAMTS7 DMPK ARAP1 PPP1R18 DPP7 TAF1C HELLS DCUN1D1 GCLM GSDMB CD2AP FAR2 FCHO2 CCDC88B IGF2BP3 RAMP1 PML EMILIN1 SERPINB12 ARHGEF25 TSPAN15 TRIP10 COL6A1 ZNF316 HOMER3 ORC3 PDIA2 DES AIRIM UBA6 STRAP SIX4 CHST2 HACL1 RPP25 TRAF1 RNF112 ARAP3 DDAH2 ADAMTS13 MAP2K4 RENBP TMEM86B CPT1B CKB SPRTN CACNB1 TSSK3 ARHGAP18 LY6G5B VPS9D1 ZDHHC8 BBC3 PKDCC IGFBP4 SARM1 FAAP100 HSD17B14 FUZ BIN1 FCGBP DOCK6 TMEM179 TFPT UBE2E1 KIF5B ZMPSTE24 PPL PSMC6 EFNA2 UTP15 CNN1 ZNF205 MATR3 GOLT1B ARRB2 LAG3 ZNF843 SCNN1D NRBP2 NFIC TNS2 GABRE CYP2W1 EGFL7 KBTBD8 CSTA EXOC5 DIAPH3 ZNF692 SAP25 HAUS6 PPP1CB FZD2 MAP3K6 FHOD1 ARHGEF1 SLC17A9 PTCH2 SLC35A5 ANKS3 TAS1R3 LOC728392 TAF13 GPR180 MTA1 SHC2 ATG4C CCL3L1 TRIM3 CBLN3 BTBD19 KLK14 CDH15 MAP4K1 PLCB2 TUBGCP6 KTN1 BRICD5 CHTF18 ERVMER34-1 ATXN7L2 GNB3 MTRR SHANK3 RIPK3 STARD9 CPA1 RAB24 PRR5 NCKAP1 SPTBN2 KIFC2 ALDH3B1 TMC4 ADAM33 DOK2 SULT4A1 MATK NAPG FBXW10B HES4 TNFRSF25 SLC25A34 IQSEC2 ZUP1 NPIPB3 ZNF28 SYNCRIP TDRD10 SNX21 MBNL3 SMARCD3 LMNTD2 DOK1 KIAA1586 LRRC40 TMEM120A MAPK11 KIF23 RTL1 CDC42 PRRT1 CFD RBM18 ZNF644 SLC35E2B PNRC2 C1R C21orf91 CENPU CCZ1B IL18BP ZGLP1 ZNF92 UBA3 PIK3R6 PLEKHG5 CRIP2 LAT ANLN COL7A1 STPG3 FAM20C AP3M1 SNW1 ANK2 DRD4 RGL3 OXNAD1 TESK1 SLC1A6 KLHL17

Column: 13148_2023_1432_MOESM20_ESM.xlsx-Sheet1-Unnamed_11
Caption: with those in the YMA group (Additional file 9: Figure S9; see Additional file **20**)  Additional file 20. Table S8. List of SA-related DMRs. DMRs:200 bp bins with |differential DNA methylation value| > 15% and q value < 0.05
Genes (1962): SALL3 TRIP10 FCAR RHPN2 IQGAP2 ASPM RNF220 SULT2B1 DAB2 CLIC3 B4GALNT3 STAU2 TUT4 DHX40 ZNF710 RCSD1 RALY PMVK RGSL1 GK2 SCUBE3 SYT16 BAIAP2 UBE4B GIMAP5 PBOV1 SMIM28 SIAH1 MUC16 FBLN1 RDH13 EPHA1 LSM3 MYADML2 TIMM50 LARGE1 TEKT5 CA6 AKT2 BCLAF1 WSCD1 MGAT5B DFFB F11R GRIK3 PAFAH1B2 REPIN1 LRSAM1 CERK GMDS GASK1A AKR1E2 TARS3 LRRC28 HK1 RASA3 ZNF701 FAM163A MBP TEX19 PCDHGC5 SMAD2 C1QTNF8 MED15 SETD1B OLIG3 MGLL SPDYE16 TMEM114 GFI1B NRXN3 EBI3 SMG1 LHPP BAZ1A POU2F3 DCTPP1 NAPA FHIP2A TBCA CYB5R2 SHISA2 ZNF684 IKBKE CFAP45 BAZ2B TNIK TAS1R3 UQCRC1 SLC6A4 TASOR2 INPP5F UBIAD1 MLC1 FAM151A MCM3AP UNC13D SGMS1 JCAD BARX2 ATMIN LRP11 FGD5 FAN1 AKT3 RAB7B RPL13 SUMF1 ZSWIM7 IL4R TDRD12 RAB27B SMARCE1 CACNA2D2 VGLL4 TAC4 KIAA0930 MYO9B PLPP6 SH2D6 FLT1 IP6K2 ODF2 GRTP1 CPEB3 SLC43A2 KIFC3 DNAH10 BBS2 CDH18 LAMA5 TRIM29 USPL1 SDC4 MUTYH RBX1 ANK3 HRH2 NUSAP1 FBRS SGIP1 DST YWHAQ MAPKAPK3 TMEM26 MROH6 TNR SRGAP1 JPT1 ZNF423 CRIP3 PGAP6 PLXNA2 NMRK2 ZNF853 PLB1 LRRC8D BCL2L13 PHF21B CALML5 BRSK1 CCDC69 MXI1 ECE1 PMAIP1 SMC6 PKNOX1 ZNF300 LRP5 ZFP36L1 GAS2L3 CHGA TMEM160 NCLN SLC5A12 UNC13A SUZ12 SLC38A12 LNPK DDA1 UQCC4 IL2RB PC PAFAH2 RAB32 ZMYM5 LDLR OR52K1 IBA57 CAPN12 SULT1B1 CDCP2 C3orf18 CACYBP SOX10 SPTLC2 FOXI3 TAPT1 NAPRT RREB1 PDLIM2 ARHGEF15 HAUS1 UBE3A SLC60A2 ZCCHC8 SGCE HOPX MATR3 ARRB1 CST9 ADAMTS1 SERP1 PGLS LDLRAP1 NTM DKK3 FAM53A VIPR2 GNE GALNTL5 GFM1 RABEP2 THAP12 ABCA5 SRSF6 NOVA2 EPHB1 CREM MTSS2 RAP2B ARHGEF10L CPLX4 CAV3 TIMM44 ATP6V1B2 PPP1R12C DUOX1 TMEM242 RNF212 SDK1 RNASET2 UBAC2 DENND3 LRP6 EPHB2 ECHDC3 UBALD2 TTC34 PHC2 RFX1 SORCS2 TEAD1 DNMT3B ZNF281 MIB2 PEAR1 SCAMP1 DTNBP1 DAGLA ANKRD30A SLX9 LAMC2 TENM4 HACD3 SPRED2 URB1 MARS2 S100A8 ZNF438 ZNF573 ADAMTS14 POR KAT14 CRACDL RPL8 BECN2 SDK2 RCC1L CYP24A1 SLC41A2 HYCC1 SNX19 SLC7A7 RIBC2 KRABD3 SLC4A5 ATP10D HOXB3 MFSD12 RNF166 SLC49A3 NRBP1 ASPG APBB1IP RERE TMEM92 TMEM14C PHETA1 LPIN2 POLM GOLGA3 GRAMD2A SUN1 DOT1L SIN3B C1QTNF12 PON3 SPIRE2 PAFAH1B1 SMURF1 LUC7L2 SIM2 GRIP1 ZNF730 OR6C3 APOBEC1 SCTR ARHGEF28 BEGAIN UCK2 PTPRS SYNPO RXRA RMND1 MMD PALM2AKAP2 DVL3 ARK2C SAFB GXYLT2 DHCR24 LMF1 TRAF3 GSN MAN2A1 CNKSR3 CLVS1 ETV6 MBD5 KANK1 ELL LIMA1 SUPT3H PSEN1 MAFK LRTM2 COL4A2 ZNF160 STC2 NBPF1 PLD2 PDCD11 ZNF7 MCAT SLC5A4 CWC27 STON1 BNIP3L IL17RC DPF3 SORBS3 ISL2 CUX1 IRF1 BLM STK40 WNT3 PRRC2C HAP1 GALNT13 CDK20 SS18L1 TCF4 SEPTIN4 GBA3 TPM2 NT5DC4 FLVCR2 PLK2 SPPL2B GALM SP100 RAB20 C14orf180 TNS1 ITGB4 STX18 CFAP410 ZC3HAV1L TMEM41B GRK7 ECEL1 SMIM13 SATB1 SLC4A7 LOC102724428 ALPG NRCAM MED18 SZRD1 CDH16 FAM240C GRM5 SSU72 H2AC25 PTPRD RPS7 AKR1B15 CTRB2 ADORA1 CYP4F11 SLC23A1 PTBP1 C5AR2 PRKCH GASK1B SGO1 MAN2A2 DET1 PLEKHH3 CADM1 RPTOR CYP2W1 OLFM1 RAP1GAP2 CBFA2T3 HNRNPM UBE2K CHMP1A TRAPPC6A SORBS2 METRNL PHACTR3 SH3GL1 OTOP1 MFHAS1 TLE6 CLASRP GNAO1 COL6A2 PDCD5 EVPL DIRAS1 CCDC61 VRTN FER CRB2 INCENP RFFL COL14A1 PAK2 LY6D DUSP28 ATP9B HIVEP2 ARHGAP42 ISM2 CCDC68 FUT8 ERBB4 CECR2 HNRNPC PITX2 SLC12A7 EMILIN2 KCTD3 PEX26 LHX6 SSH1 BLOC1S4 FBRSL1 SHB EIF3H PBX1 CPAMD8 MEOX1 LMO3 KYAT3 RBM19 SLC37A3 IL17B COX4I2 RORA ACTL7B ERFE CHRNB4 POP4 PKP2 HMGA1 MOGAT3 PIBF1 AJAP1 ZNF184 IER5 CRK NFYC MUC5AC CNTN3 DCC KIF5B POLR2L BCAR3 CFAP36 ZNF596 NACC2 TMEM94 SLC35D4 INPP5B EDARADD NME2 FARP1 RAPGEF2 OTUD7A OBSL1 CPZ TTLL8 SOX4 CFAP20 CREB1 PHAF1 PISD ZC3H3 AP3D1 CD38 EEIG1 CA5A SIPA1L2 BCR FBN1 TLE5 TRERF1 ZFHX3 KLF2 HDAC4 DLGAP2 DAB2IP CTR9 NFATC2 CAPN2 CD300LF NBAS SCARB1 FMN2 GSTP1 MLF2 SNX33 ZC3H4 IL1A EVA1A FDFT1 PIK3CD AHNAK TNNT1 LIMD1 MYO5C S100A6 GMPR LRRC47 ZNF254 SLC1A1 MTMR4 ZFTRAF1 GRHL1 MCF2L DCLRE1A EXOSC10 CCNE1 CCND3 IL16 BEND5 PBRM1 KCNAB2 ZNF507 HNRNPH1 WNT5A NKX1-1 MAPKAP1 ELFN1 CCDC172 FIMP1 AGXT RAB11FIP1 HUNK ADIRF ALG10 SEMA3F SLC15A3 TEKTIP1 OR7D4 SCX SF3A2 MAFA ITPK1 HRAS UQCRC2 SECISBP2L SLC22A23 PHF20 SUB1 CCDC66 UPP2 ZMIZ2 ULBP3 TAF3 WNT5B SOCS3 SPTBN2 NEBL NLRP2 RIPOR2 AXIN1 TRIM55 CHRNA7 CSGALNACT1 NFYB ATXN7 EXT1 RBM47 DMC1 PHRF1 MRPS25 MBNL2 HELLS LMTK3 ETS1 DENND1A MAFB DYSF CRTC3 UBL4B CUBN PRSS16 CDH23 FAM120B NAA25 TAFA5 PLK1 FAM3C USP22 ZDHHC14 PTPRU CPNE8 PABPC1 SACK1G VAC14 HEBP1 KRTAP2-1 GIPC3 ACSS1 KPNA7 LGR4 CAMSAP2 ANO6 IL17D QKI KLHDC7B CCDC74B ANGPTL2 INTS14 KLF13 ARK2N MFSD8 ZSWIM4 YBEY KHDRBS3 SPPL3 BPTF SCGB1A1 PLCD1 GJA1 CCDC149 PKD1 HIPK2 CAPN1 ARHGAP22 MUC2 IGSF9 FUBP3 SLC2A10 NRBF2 KDM4B RALGDS SMARCA2 PTH2R LIMK1 ZFAND3 INHA RAB31 GLCCI1 PTPA MYBPC1 MACF1 FAM193A RHBDF1 TMEM40 CBL SCEL TSPEAR DPPA4 TUBA3E TSPAN9 GPM6A SEMA6D DRC8 EPB41L4A MSI2 TRAPPC9 IFI30 TYK2 ING1 PKD1L2 SERINC2 FHL2 ITPRIPL2 MTSS1 UNC5A UBE2D4 GPATCH11 ERICH1 SUSD2 MED12L SNAP25 ADCY5 ARL3 MORN3 CYP2E1 ZNF394 TULP4 ATP2A2 SMYD2 SSBP3 TRABD2B ZNF398 BMP7 ZNF747 MINK1 PCYT1A CACNA1A YWHAG INSM1 NDUFA7 GM2A SIRT7 SLC19A1 SHROOM1 ZNF766 NFAT5 TBC1D8 CTNNBIP1 SMPDL3A CSNK1E PIM3 CCDC124 UMODL1 ZBTB38 MYOZ3 OR4A47 INSIG1 PLEC RAB40B SLC13A5 TSPAN15 EPS15L1 TRAF7 ALG5 NAIF1 EHHADH EGFR HNF4G ZNF215 ST8SIA5 BANP SEC61A1 IMPA2 BRINP3 BAHCC1 HNRNPLL ZNF488 COG4 PRAG1 SLC14A1 PLEKHG3 ELAPOR1 DOCK9 C10orf105 RALBP1 P3H2 HES1 CLPTM1L MDC1 UBAC1 ST8SIA1 ELSPBP1 SIL1 PTPN23 RFESD CARTPT SMAD7 GALNS KBTBD7 NOBOX FTO SCAMP5 EBF2 KCNE4 TMEM270 FCSK SART1 ICE1 NRTN ATP5MC2 LOC124900286 TAF4B UBE2G1 TNFRSF19 RAB11FIP3 DTNB TNS3 CXCR5 KIF26A CYP11A1 AGK IER5L ANKFY1 LDLRAD3 CCDC74A FAM163B CMBL RPL3 GNPTAB ADGRG6 FSTL4 ZCCHC24 MCHR1 ZNF680 GALE TMOD1 TRUB2 JADE1 RAD21 SMIM1 RHOBTB3 SYT1 SRR FAM222A HTR3E PTPRM ARG2 TCF23 LGALS8 GOLGA8O MCRIP2 HLA-F AKR1B1 PSD TOX2 MSX2 ZNF609 ID4 MYO7A ZFAND5 GDA MTCL2 NRARP AK5 IRF2BP1 NAB1 ADAM9 ATN1 SORBS1 TLL1 KHDC1L DENND4C FBXO32 SPSB1 SH3RF1 CMIP SWAP70 GPD2 NFIC NPTX1 CKAP4 SAG TAF1B NRXN2 GSG1L ERC1 SNRPA1 TNNT3 UTS2R LPCAT1 LMNB2 ARHGEF18 AFAP1L1 RBSN UBXN6 SLC39A11 PSAPL1 XXYLT1 PTPRN2 ATF7IP2 ARHGEF17 ZNF808 ZNF516 TADA2B FAM149A FFAR4 PSD3 HIC1 NAE1 SLC3A2 TMEM132D MREG CFB TNFRSF8 ADCY10 CHD1L TBC1D21 C6 SH2D3A SMARCD2 UMAD1 GFRA2 HCN2 ELN NSUN7 SYNE3 ANAPC4 FOXP1 NDRG3 BNIP5 TENM3 NXF1 CDYL2 FAM20C GLTP NPAS2 BACE2 MRPS6 OBP2A MOV10L1 MYADM ATG10 CR1L PCF11 JUP RAD51C LCORL NUTM2F WDFY2 FLNB SNRNP27 NUP160 ZDHHC17 TMEM209 SPRY4 SLC38A10 FGF21 EIF2D KLHL22 TBX3 FCN1 TOM1L2 BCL9L GPAT4 RPS2 NUDT7 ADGRA1 C19orf12 AFAP1L2 BABAM1 FNBP4 NLK TYRO3 RYR1 PTK2 RSRP1 PLK5 CNGB1 DENND2A AGL ITIH5 DPYSL4 ZNF565 TPPP PCBP3 DOK4 GPR6 IPO5 CARD10 PPP2R5C DKK2 APH1A LSS GLRX5 CMYA5 PCSK6 SGSM1 TBCD MAP2K2 TRIL SHROOM3 KDM2A DYNLL1 TNFRSF1A ASAP1 CATSPER2 NTN4 TFCP2 GNA11 ZNF395 CREBBP MEAK7 RASGEF1C TGIF1 LRP1B JPH3 IFT140 CYP27B1 MVK SPINK5 GLI3 SFRP1 CTBP2 AGPAT3 ACTR2 EIPR1 BANF2 RABAC1 GDF15 ABL1 ATP5F1A RPH3AL ASCC1 PEX14 MVB12B PUM1 FAM110A ZNF564 TP53I11 RPS26 EYS COPZ1 CCDC85C CUEDC1 SP4 DPY30 CEP72 LLGL2 EIF5 DEFB126 ZNF365 MCPH1 TPMT ZNF354B CYB561 MAGEF1 GXYLT1 SMOC1 RAB5C LOC400499 TVP23C ITGB1 CLMN EGLN3 ING2 MPP7 LAMA1 DENND10 CDKL3 HSD17B12 FBXL4 GBGT1 GAB2 TBC1D9B GTF2IRD2 HS6ST1 TPO MANF MYL10 KAT6B RAD51B ERGIC1 SLCO2B1 PCDHGB6 PLD3 OPALIN MYLK RRAS PODN NOL11 HMG20B CWF19L2 CLIP2 TMTC2 KIAA1671 ANKRD13C SHANK2 OCA2 SIPA1L3 RRBP1 MAST4 ANKRD9 KHNYN SLC38A7 GATAD2B EDN3 PXDC1 C16orf86 TBC1D10A GYPC P2RX4 ACAA2 PRKAG2 CHERP RFX8 MIDEAS STARD13 COL16A1 GOPC ID3 KTN1 MIIP MACROD1 FFAR1 PCDHGC3 MICU3 DRD5 HAS1 KCNC4 OBI1 ENSA HOMER2 TK1 ZBTB7C VTI1B PHLDB1 TBC1D16 UBE2L3 GOT2 KCNH3 GPR137 GAD1 TGM2 RIN2 MOB2 SLC15A1 ERCC6L2 ACTR3B ESRRB SLC6A2 CD46 CYTIP AHDC1 ZNF600 TSGA10IP TSEN2 ABCB9 SMARCA4 ADARB2 GPR107 ZFYVE19 FBN2 CCAR1 RIPOR3 SBF2 ATG4C POLR1B RHOU NRF1 IL34 KIF17 KAZN CCIN CAMK2A MTHFD1L JAM3 PLCD3 CCDC200 SKI CPXM2 YJU2 ACKR3 MYO1F H4C12 VAT1L BMPR2 KLF6 LOC102724560 RASA4B TTC21A FGFR2 RIC1 FST DVL1 MPV17L ST3GAL1 VWF SCCPDH RNF157 ZNF407 SBDS RBPMS PGRMC2 TMC1 RPGRIP1 UBAP1 ABLIM1 CLDN4 FZD1 SMIM10L1 MYO5A CNTN1 IGF2BP2 PALM3 ARIH1 SCPEP1 ADPRH GRAMD1B RNH1 CLDN19 LIMD2 TAS2R41 OR4D9 PTPRH FABP5 AOPEP FGF22 RPL26 ATP5PD KLHDC2 RAB11FIP5 PSD4 ALK CDH4 KCNJ5 CACNA2D3 PAQR8 NTNG2 PGS1 SPOCD1 GIPC2 GNPAT DDB2 DUSP4 CDK2AP1 RBM24 SH3BP2 PXDN AIF1L TMEM184A KIF21B ZNF592 PLIN3 CEL IQSEC1 RALGPS1 KLHL6 LRP8 CPNE7 HDAC7 TSSK2 MDFI SMCHD1 CAMTA1 PCDHGA5 SP1 DNAAF2 VWCE PHLDB2 IP6K3 GPR37L1 ITGAM MGST2 ABHD17B GH1 GINS3 MAGI2 NVL QRFP SHISAL1 SNX6 AGT SLC44A1 LTBP2 ANXA6 NTSR1 BRD3 MOB3B PACS1 CA9 MAP2K3 NFIB KCNJ18 HAPSTR1 P3H4 ITPRIP SH3PXD2A NFKBIA HPSE2 RWDD2B MLH1 LZTS1 SPINT2 DNAJC14 UNCX CDK18 GPT2 WDR86 IBTK RGS3 NELL1 GBX2 SDC1 TECR XDH OR14K1 TIGD2 SHANK3 KRAS EDN1 KCNQ1 CDC37 METTL21C ZNF639 STX8 DNLZ SLC1A7 DERL3 EXOSC9 CYTH3 TXN2 IFT43 SCOC NOL6 MLPH HS1BP3 HABP2 TPCN1 H4C8 EHBP1 CD109 OPRD1 EED CAB39 SLC2A3 COA8 KCNN4 CCDC185 HES5 DYRK1A SCHIP1 CRYBG3 RMND5B ANXA8 COL5A1 SASH1 CDC42EP4 SDHAF2 ZMIZ1 ENPP2 P2RX7 PRKCA ST8SIA4 HECA SPNS3 CDK11A CTNNA1 GLT1D1 SPATA9 ADAM12 DNAH3 EML6 VAV2 DPRX GPX3 BTBD19 TMEM170B TMIGD3 FBN3 AIG1 GCNT3 LDLRAD1 WBP1L DNAJB8 GNB1L PIK3C2B FBXW4 MYPN MIA GATAD2A CDC123 RIOX2 MYT1L TSNARE1 ABTB2 MLYCD RIN3 CFL1 GSTO2 PRR13 COL4A3 ABR NIN ASPSCR1 ERI1 ACYP2 TLL2 OTX2 SLC7A10 CD7 CCDC8 FLVCR1 CPO DGKG COQ2 ARHGAP8 NME3 FGFR3 NANOS1 ANXA5 CEP85 ARL8B PRR14L B3GNT2 NR2C1 AUTS2 PUS7L TGFBR3 SEPHS2 SPRED1 RPL6 VPS53 MSANTD2 GJA5 MICALL2 ARHGEF7 EPHB4 POMT2 DLG5 ABCG2 RND1 ATP6V1C2 PARP11 TANK LRRD1 DOP1B LRRFIP1 RESF1 STK11 USP7 LGALS7B AQR AP1M1 EXPH5 UBE2R2 KIRREL3 KSR1 FIBCD1 FOXK1 IPO11 PSMD14 ERBB2 PROSER3 TFAP2C RECQL4 UXS1 NXN PPA1 SPOCK3 SEMA5B MUC15 BCL2 EMB LRRC75A CYB5R3 MYO16 CNPY1 CEACAM16 CNTN5 RMND5A ZNF736 PIGV ALOX12 MCMBP FAM114A1 UBQLN4 YWHAE DPY19L3 EEF1AKMT1 HAGH RAPGEF6 GLI2 PITPNM2 RBPJ PRLR CTIF COPB1 COL23A1 PTPRG ACTG2 ASAP3 FERMT2 RCC2 ZNF521 ZNF532 ARHGAP12 SMAD6 RIPK4 RTCB AKNA CCDC157 PROZ KCNT1 ADCY9 CACNA2D1 DOCK4 ICA1L GNAI1 RBFOX3 C1QTNF7 PDZRN4 LSM14A CPSF6 CCNF NEDD9 BCAT1 CSNK2A3 ACSF2 SAP130 DPPA3 TLDC2 TCTN2 INSR MYOF UNC93A TECPR2 ITGA9 SLC28A3 WTIP NDN SLC20A1 DPH1 CCDC57 SPIRE1 AGRN ADSS1 FAT1 RNF111 KIF1A DNMT3A MAP3K13 TMPRSS6 FZD10 GRHL3 ASIC2 TUT7 NECTIN1 TDRP TRABD LAPTM4B TRIB3 C6orf118 RMI1 ABCB10 CIMIP1 FGFR1 TOLLIP DOCK5 IPPK EPHA8 DAPK1 ADAM33 ZNF585B TIPIN MLLT1 CLSPN SGPL1 NFKBID TAGAP ERO1B BMP1 ADAMTS2 ANKRD30B BICD2 ZNF326 JARID2 SERPINE1 CRTC1 LMO2 HSPG2 SPIN1 COL20A1 FBXO31 CCDC177 LYPLA1 PLG TTC5 LASP1 H2BC14 GATC CTNND2 REV3L DNAI2 SERPINC1 DLX4 CSH1 CLN6 CLOCK NPAS3 ZBTB10 ASH2L PSMD9 WRNIP1 KLHL29 NIBAN2 CRYGA GRIN3B CDX2 RHOBTB1 PRKCG FOXN3 ADORA2A NOP53 INO80 FNDC3B INO80E CFAP144 XRCC2 COLQ PAX9 PSPC1 ST6GALNAC6 BMPR1A PPFIA1 RGS6 GLUD1 SCIN LARP4 PRSS36 ACP3 IRX5 MTHFD2L WWC1 KIF5C PDZD2 ZFAT TEDC1 RAD23A ZAP70 EPS8L2 CCN2 FBXO27 ADI1 ANXA4 GOLT1A KATNBL1 ANKRD13A IRAG1 CDC14B MCM5 AP1B1 EIF4A2 RAD51 CLPB STAT3 GPC1 C5AR1 CEP164 KLF15 TSC22D4 CSF2RB SLC9D1 LYPD3 CORO2B CELSR1 PSG2 ASGR1 SLIT3 GRAP2 C19orf33 GPX1 RGCC ERF CALN1 RAB26 ZP1 GLIS3 GNAQ GRK3 HNRNPL LTBP3 ANO8 HBQ1 TTLL10 DIP2B PDE8A PJA2 SH3BP4 WHRN TRIM71 TMEM125 GCM1 UQCRHL MATN1 C22orf31 ADGRE2 C1QL4 ZNF354C SPRING1 WNT7B UQCRFS1 FGFBP2 ZNF556 PTPN14 ABCC2 FADS3 MAP1A STON2 TPST2 EMP2 RELB CD69 SPATA22 SMOC2 C12orf71 GRN TAF1C DHRS7B RDX AHCTF1 LGALS9C EPB41L3 SGSM2 NPBWR2 DAGLB TMEM39A SERPINF1 IZUMO3 NECTIN2 GRM4 CNEP1R1 USP25 FSTL5 ZFC3H1 HCRTR1 MEX3D MARCHF10 CIMAP1B ARID1B USP12 NSMCE2 RHEX PARVB INPP4A EIF2AK4 TSN GYPA ZNF723 GSE1 DNMBP RAB11FIP4 BNC2 DPP9 MTCL1 LRRC30 SNX8 APLP1 SH3BP5L CSH2 XYLT1 CSMD1 FAT3 LTO1 CDKN2B MAPK6 TTYH1 SDHC ALS2CL ARID3A PPP5C JOSD2 KCNG1 CA8 PCID2 SLC6A13 H2BC8 ZNF267 ALDH1A2 RAPGEF1 MYO1D RBM15B PABPN1L XPO1 H2BC21 TNFAIP3 GAS7 PALMD NRP2 SLC5A10 TCF7L2 CYB5A S100A11 ORAI2 PANK3 TLN2 TMEM184B THSD7A TLE1 LSM12 SMIM26 LMTK1 TBC1D2B RPL35A THBS2 SV2B THBD CD300LG WDR64 FAM184A PPM1J C7orf57 CBLB SH3PXD2B CXXC5 SYN3 CRIM1 NCEH1 LAMB4 ADGRL4 ATXN7L1 FBXW12 PLCG2 TIMP3 ASRGL1 APLP2 MAN1C1 ITGBL1 RBFOX1 OBSCN ECSIT ACAP3 ATP5F1D TANC2 TIAM2 PKM EDN2 CFAP57 TUBA8 PTPRE KPNA6 NOTCH3 ITPR2 TOR1AIP2 DCUN1D1 DISC1 ZFPM1 GALNT9 LARS2 UBE2F SLX4IP ATP13A3 FAM47E RAB1A CFAP73 ARHGEF40 AGAP1 HOOK2 P2RY6 NEURL1 BAIAP2L1 RIMS1 NEK6 TNFSF11 ALDH3A1 UQCRH ACTN1 PARD3B LUC7L3 NENF SLC12A6 CABP7 CST8 CHCHD5 LRRK1 PTMA MAPK8IP3 FIGNL2 C1QTNF3 DDX46 LANCL2 CYRIB TIMP2 WNK2 PRSS22 NEDD4L TNIP1 LIMCH1 EPC2 PRMT8 SLC7A2 PIK3CB GRIN2D KMT5A SERP2 UGGT1 H1-6 ALPP TAFA2 CDC34 IGHMBP2 ADCYAP1R1 PNMA1 FLCN MTOR SNX29 GADD45G TOE1 SHC4 KCNQ3 FBXW7 NGEF CDH26 CRYBB3 ANPEP NSD1 C11orf16 RGL3 SLC6A9 FOXJ3 FAM241B KCNJ6 RACK1 SCN5A GUF1 C10orf90 KIAA1549L RBBP8NL CCT2 GCNT4 TSPAN32 CLEC16A RPL7 GRK5 FOSB MCM9 CATSPER1 CDK5RAP3 EFR3B ADRA2C NCBP3 LRIG2 DGLUCY SPACA1 TBC1D14 EVL CDC27 KIF12 BORCS5 KAT7 MTMR3
